Paper: PMC11134361
Source: Rummagene, which extracts columns of genes from supplementary tables. Genes are given as human symbols even where the study used another organism, and not in the table's order.

Column: au4c00162_si_001.pdf-70-Unnamed_0
Genes (11): BBS9, C12orf57, C2, C3, C4A, C5, C6, C7, C9, PLAC8, SUPT20H

Column: au4c00162_si_001.pdf-77-Unnamed_0
Genes (12): BBS9, C12orf57, C2, C3, C4A, C5, C6, C7, C9, PLAC8, SUPT20H, TBL1XR1
